Gene lists read by software from the paper's tables and supplementary files (Rummagene). Names were converted to human gene symbols, whatever the organism studied; row order is not kept.

Genes (6): TSLP, IL33, CCL20, CCL22, CXCL8, IL25
Column: jin-0015-0222.nxml--IEC
Caption: placed in a new plate and moDCs were added to the basolateral compartment. Table **1**  Overview of cytokine and chemokine secretion (pg/mL unless indicated otherwise) or RALDH mRNA expression in the IEC-moDC-T-cell model when lECs were exposed to 2'FL and 3FL in absence of OVAIL33TSLPIL25CCL20CCL22IL8Galectin-9TGFβRALDH (Rel. Ab.)

Paper: PMC10643896
